Gene lists read by software from the paper's tables and supplementary files (Rummagene). Names were converted to human gene symbols, whatever the organism studied; row order is not kept.

Genes (7): RALGDS, TOP6BL, USP6NL, IQCC, DNASE2, CPLX1, WDR19
Column: ADVS-12-2414723-s001.pdf-0-Gene

Paper: PMC11984834
